Paper: PMC6908631
Gene lists read by software from the paper's tables and supplementary files (Rummagene). Names were converted to human gene symbols, whatever the organism studied; row order is not kept.

Column: 41598_2019_Article_55391.nxml--Platelet_Activation_n_6
Caption: more than one spot, giving a total of 31 distinct proteins (Tables 1 and **2**)  Platelet proteins affected by activation (ADP, TRAP-6)UniProt - GeneUQCRC2ILKIDH2MYL9PLEK6.60
Genes (5): ILK, IDH2, UQCRC2, MYL9, PLEK
